Gene lists read by software from the paper's tables and supplementary files (Rummagene). Names were converted to human gene symbols, whatever the organism studied; row order is not kept.

Genes (10): ACADL, ACOX1, ACSL5, CPT2, CYP27A1, CYP7A1, CYP8B1, FABP1, LPL, SLC27A1
Column: mmc1.docx-1-Gene1

Genes (11): ACOX2, ACSBG2, ACSL5, ANGPTL4, APOC3, CYP7A1, FABP1, HMGCS1, ME1, PCK2, PLIN2
Column: mmc1.docx-2-Name1

Paper: PMC11261466
